Gene lists read by software from the paper's tables and supplementary files (Rummagene). Names were converted to human gene symbols, whatever the organism studied; row order is not kept.

Genes (20): NUDT15, VKORC1, TPMT, SLC28A3, CYP2B6, CFTR, UGT1A6, CYP2C19, G6PD, CYP2D6, UGT1A1, F5, HLA-B, RARG, DPYD, SLCO1B1, CYP2C9, HLA-A, IFNL3, CYP3A5
Column: table1.docx-0-Gene
Caption: Click here for additional data file

Genes (6): TPMT, CYP2D6, UGT1A1, NUDT15, CYP2C19, DPYD
Column: table5.docx-0-Gene
Caption: Click here for additional data file

Paper: PMC7868558
